Paper: PMC9669639 (part 3 of 3)
Gene lists read by software from the paper's tables and supplementary files (Rummagene). Names were converted to human gene symbols, whatever the organism studied; row order is not kept.

Column: mmc3.xlsx-ARR3only-degs-196-Single_cell_RNA-seq_differentially_expressed_genes_between_control_versus_USH1B_ARR3_cells
Caption: (Figure 5A), assigned on the basis of the expression of well-defined markers (Figure 5B, **Table S5**)  Table S5. Single-cell RNA-seq analysis, related to Figures 5 and 6
Genes (181): GABRA2, CNGB3, MTLN, ASPH, PDE6G, MIF, SBK1, RIMS2, MCF2, JUN, SCG3, SGIP1, CRABP2, DMD, VPS36, UGCG, GUCA1B, RPS4Y1, B3GALNT2, RPS26, CPLX4, NXNL2, HLA-DRB5, IFI27L2, ANK2, GAPDH, NANOS1, LRRC39, CELF4, NRL, B2M, CEBPD, UCHL1, EYS, RPL13A, AHCY, HMGN1, TMEM256, ATP1B2, PRDX4, NEFL, NDUFA11, USP9Y, APOO, PAM16, PLAAT1, GPC6, LNP1, ACSL4, BNIP3, MLXIP, HSP90AA1, TRIB3, MT-ND3, SAT1, AGPAT3, CCDC82, DHRS7, H2AC6, CSDE1, SYNE2, HSPA8, MORF4L2, TTYH1, EIF2S3, USP11, PTGR1, RPS10, CALD1, ALPK2, RPS17, BCO2, DEFB119, C7orf33, KIF2A, HES6, SLC39A5, NEGR1, ATP1B1, STRADB, LPCAT1, NME1-NME2, SLC29A4, CABP2, EIF1AX, XRCC4, DDX3Y, MSRA, TCEAL9, EFR3A, RBP3, TPBG, ZFX, TXNIP, MT1X, H2AC20, MAP4K1, AMER2, PSAP, RPL17, COMT, H2AC25, PCDH9, CDK16, SLC4A8, MICOS10, TMSB4X, SH3KBP1, TUBA1A, TCEAL3, HTRA1, CYP51A1, RDH10, SLC12A1, BEX2, GUK1, NDUFC2, RRAD, RPS21, TAPT1, CA2, NEUROD4, PCP4, SYAP1, SMARCA1, FJX1, MAP1LC3A, SYT4, TUBB, H4C3, BEX3, TCEAL8, CLIC1, RPGRIP1, KTN1, NDUFB8, FRY, CCSER1, SOX4, CST3, BLOC1S1, RPL37, RS1, SLC38A5, SLC2A11, NDUFA13, SMS, WEE1, GNGT2, HLA-C, SPINK4, IGFBP7, RPL41, HSPA1A, UTY, TUBB2B, AP1S2, JUND, MT2A, RPS4X, EIF1AY, TCEAL7, NICOL1, SH3BGRL3, VAMP2, TAX1BP1, CHCHD2, RBBP7, TRNP1, DDAH2, ASMT, RP1L1, GRK7, SLC16A6, TMEM14A, ZNF83, TTN, TXLNG, PBX1, AANAT, GOLGA8B

Column: mmc3.xlsx-VIMonly-degs-255-Single_cell_RNA-seq_differentially_expressed_genes_between_control_versus_USH1B_VIM_cells
Caption: (Figure 5A), assigned on the basis of the expression of well-defined markers (Figure 5B, **Table S5**)  Table S5. Single-cell RNA-seq analysis, related to Figures 5 and 6
Genes (235): COXFA4L2, EIF2S3, CEBPB, DDX3X, RLBP1, EIF1AY, DDIT4, PHYHIPL, HSPA5, DACH1, APOE, ENO2, B2M, IGFBP5, CCN1, ATP1B3, MYO6, TTYH1, EPHX1, DDR1, TRH, CRYL1, STMN1, PBX1, TUBA1B, TCEAL9, AKR1C3, CRYAB, CDKN1B, AKAP12, TCEAL3, ADGRV1, RPS17, PTH2, NQO1, PIR, RPS20, MDK, RNF187, HMX1, CHCHD2, FTH1, BAG1, FLOT1, CRYM, GUK1, RPS4Y1, TKT, TUBB2B, CCDC88A, SRGAP3, DDX3Y, SAT1, TUBB, FAM133B, PKIA, EIF4EBP1, IER2, USP9X, SLC3A2, NKAIN4, TBL1X, PCDH9, MARCKSL1, MORF4L2, SMS, IER3, PSAP, CD63, LGALS3, SLITRK2, STXBP6, SNU13, HP1BP3, BHLHE40, EGR2, CTSD, S100A6, TMSB4X, RPS4X, SCRN1, AP1S2, NEU1, RDH10, NFIB, CKB, ITM2C, PSMD8, TXLNG, DNER, BLOC1S1, CBX5, CP, OLFM2, MT-ATP6, GLUL, IFITM3, PCDH11Y, KLF10, APOO, CDK16, DAPL1, CLIC1, MAGEA12, ADM, RCVRN, BEX1, SRPRB, SHMT2, GADD45A, PLAAT3, TCEAL8, QDPR, EIF1AX, COMT, BEX3, EGR1, COX7A2L, TSTD1, CHRDL1, GPM6A, PCSK1N, NCAM1, CEBPD, COL23A1, FKBP3, WIF1, TMEM176B, HSPA1B, BTG2, ARRDC3, IFI16, ARHGAP29, DIAPH2, HLA-A, GPX3, OAF, MYO10, CALR, CSNK2B, DDIT3, BRI3, TCEAL7, FOS, HLA-B, GPM6B, ENO1, COL9A3, TRIB3, YBX3, TET1, TXN, MT-ND2, HLA-E, RPL41, FTL, ASAH1, ANXA2, HNRNPA2B1, NOL3, STMN4, NR4A1, PRDX4, UBB, NNAT, PERP, HSPA1A, PNRC2, TF, EGR3, CYP26B1, DPP7, MFF, TCEAL4, H2AJ, MSI1, HSPA6, TMEM176A, SH3BGRL3, SIRAL2, SLC25A6, CCNI, BEX2, LAMP5, LGI4, RORB, IFITM2, PRELID1, MCL1, LGALS1, CXCR4, USP11, NGFR, UCHL1, HSP90B1, PRSS35, PDE10A, DKK3, ANGPTL1, BEX5, ARC, KTN1, CCNB1IP1, COL11A1, PTPRZ1, TIMP3, RBBP7, VEGFA, TRNP1, PHLDA3, FABP5, MAOB, SYTL2, NUPR1, FXYD3, SYAP1, JUNB, ANGPTL4, NXPH4, FLT1, SLC15A4, ARL4C, AQP4, DBI, NMB, MT-CO1, BEX4, TUBB4B, RAB9A, SQSTM1, COL1A2, NPVF, RPL27A, CD44, ATP6AP2

Column: mmc3.xlsx-GRIK1PCP2only-degs-157-Single_cell_RNA-seq_differentially_expressed_genes_between_control_versus_USH1B_GRIK1_PCP2_cells
Caption: (Figure 5A), assigned on the basis of the expression of well-defined markers (Figure 5B, **Table S5**)  Table S5. Single-cell RNA-seq analysis, related to Figures 5 and 6
Genes (141): EIF1AY, UTY, SCN3B, HPCA, TMSB4X, CASK, H2AC6, ZNF83, LSAMP, REPS2, TXLNG, SIRAL2, EIF2S3, PLCB1, JUN, PTN, NSF, SLC30A8, CHCHD2, H4C3, NDUFA11, RPLP2, RBBP7, LCORL, MT-ND5, ATP6V1G2, PTPRR, NAIP, SMS, RPS4X, UBB, TMEM215, RPS4Y1, EIF1AX, PPP1R10, TOB1, NEUROG1, NAP1L3, RRAD, SMARCA1, MAGEA12, ZNF454, RASA4, GABBR2, RGS8, TSC22D3, PRDX4, SPARC, XIAP, HLA-C, C11orf96, RPS17, FOSB, H2AC25, NDUFC2, CDK16, HSPA1B, SAT1, HLA-A, HSPA1A, DPP10, ZNF880, USP9Y, RPS29, TUBB, USP11, ZIC2, TMEM176B, MORF4L2, RPL27A, GUCA1B, ECEL1, UNC119, VSX1, LRRC53, CEP126, MT-ND2, H1-2, NDUFB8, TCEAL8, KDM5D, TAL2, TCEAL9, BAG1, HNRNPM, IER2, ACSL4, PAK3, NOVA1, MIF, GPM6B, ARRDC3, PCLO, RPS10, AP1S2, ZBTB38, KCNJ2, PCDHGB6, NNAT, GNL1, ZFY, CADM2, TPH1, TMEM54, RPL10A, DDX3Y, DMD, CD320, DHX9, AMMECR1, BEX2, BEX3, DCBLD2, EGR1, NLGN4Y, RGS16, CRYBG3, RALGPS2, GRM6, TCEAL3, TCEAL7, SYAP1, ALG13, UNC13C, RPL13A, H1-10, LRCH2, UCHL1, JUND, EZR, COMT, GOLGA8B, PRDM8, PRRC2A, TOMM7, KCNH6, RPS21, MT-ATP6, CRABP1, RPS20, ANKRD26
